Paper: PMC7848376
Gene lists read by software from the paper's tables and supplementary files (Rummagene). Names were converted to human gene symbols, whatever the organism studied; row order is not kept.

Column: SCT3-10-251-s002.docx-0-Hippo_signaling_pathway
Caption: the 16 miRNAs, suggested their involvement in a high number of KEGG signaling pathways (**File S2**)  File S2. Experimentally supported target genes (unique n = 582) involved in pathways of interest  Click here for additional data file
Genes (103): CCN2, WNT2B, LLGL2, BMPR2, CCND1, CDH1, FZD2, CCND3, TGFB3, DVL3, TGFBR1, CTNNB1, AMOT, PALS1, SNAI2, PPP2CB, SMAD1, FZD5, PRKCI, BMP4, PARD6B, ACTB, YWHAZ, ACTG1, SERPINE1, BMP5, ID1, SOX2, SMAD7, AXIN1, TGFB2, LLGL1, GSK3B, FZD4, YWHAH, TCF7L1, PPP2CA, TGFBR2, TCF7L2, WWTR1, CCND2, MOB1B, LIMD1, PPP1CA, TEAD3, BMP7, YAP1, DLG4, MYC, PPP2R2B, WWC1, FBXW11, PPP1CC, PPP2R1A, BIRC5, LEF1, YWHAQ, FZD1, LATS2, GLI2, PPP2R2A, STK3, TGFB1, TP53BP2, BBC3, FRMD6, SMAD3, FZD6, BTRC, PPP2R1B, TP73, AXIN2, MOB1A, NKD1, SCRIB, ID2, APC, ITGB2, YWHAE, PPP1CB, CSNK1E, DVL2, AREG, TEAD2, WNT9A, LATS1, YWHAB, TEAD1, BIRC2, SMAD2, WNT5A, SMAD4, BMP6, CTNNA1, YWHAG, PARD3, BMP8B, CSNK1D, FZD3, TEAD4, DLG1, BMP2, NF2

Column: SCT3-10-251-s002.docx-0-TNF_signaling_pathway
Genes (78): FOS, BAG4, JAG1, DNM1L, PIK3CB, CXCL5, NFKB1, TNFAIP3, MAPK3, PIK3R3, TNFRSF1A, BCL3, MAP3K14, MAPK1, CEBPB, ATF4, PTGS2, MAGI2, TNF, AKT2, CREB1, PGAM5, MAPK9, MAP2K3, MAPK14, TAB2, EDN1, MAP2K1, LIF, RPS6KA5, BIRC2, ATF2, ITCH, VEGFC, SOCS3, MAP3K5, TRAF3, PIK3R2, CCL2, MMP14, RIPK1, JUN, AKT3, BIRC3, ICAM1, PIK3CA, RELA, VCAM1, MAP3K7, CFLAR, TRAF5, ATF6B, FADD, CASP7, IL1B, CREB3L2, MAPK13, CXCL2, MAPK8, CHUK, CREB5, PIK3R1, CXCL3, AKT1, MMP9, CASP3, IL6, FAS, CREB3, MAP2K7, CASP8, MAP2K4, RPS6KA4, JUNB, IKBKB, NFKBIA, CSF1, TAB3

Column: SCT3-10-251-s002.docx-0-mTOR_signaling_pathway
Genes (48): AKT1, IRS1, RPS6KA3, PDPK1, AKT2, MTOR, PIK3R2, EIF4EBP1, PRKAA2, EIF4B, STK11, RPS6KA2, RRAGC, PTEN, PRKCB, RPS6, PIK3CB, MAPK1, RPS6KB1, RHEB, PIK3R3, TNF, ULK1, RRAGA, RRAGD, IKBKB, PIK3R1, STRADA, HIF1A, RICTOR, VEGFA, MLST8, PRKCA, IGF1, CAB39L, DDIT4, EIF4E2, CAB39, MAPK3, AKT3, BRAF, PIK3CA, TSC1, ULK3, AKT1S1, PRKAA1, TSC2, RPS6KB2

Column: SCT3-10-251-s002.docx-0-Neurotrophin_signaling_pathway
Genes (85): MAP3K3, BRAF, PTPN11, AKT3, RELA, PIK3R1, ATF4, TRAF6, SH2B3, RAP1B, GRB2, BAD, CDC42, MAP2K2, RHOA, CALM1, SORT1, AKT1, MAPKAPK2, RAC1, GSK3B, JUN, PDPK1, NFKBIA, CRKL, IRAK2, IRAK1, PIK3R3, PRKCD, MAGED1, FRS2, SH2B1, MAPK14, CAMK2D, FOXO3, MAPK7, PRDM4, CRK, PIK3CB, MAPK9, ABL1, TP53, IRAK4, RPS6KA3, NRAS, IKBKB, SOS1, BAX, BEX3, IRS1, RIPK2, YWHAE, PIK3CA, PIK3R2, BDNF, CALM3, TP73, CAMK4, NTRK3, MAP2K1, CAMK2G, MAP3K1, KRAS, RAF1, GAB1, ARHGDIB, BCL2, SHC1, MAPK8, NFKB1, MAP2K7, AKT2, MAPK1, MAP2K5, RPS6KA2, CALM2, ARHGDIA, KIDINS220, RAPGEF1, RPS6KA5, MAPK3, PSEN1, MAP3K5, MAPK13, PLCG1

Column: SCT3-10-251-s002.docx-0-HIF-1_signaling_pathway
Genes (75): PFKFB3, NOS3, EGFR, AKT1, TFRC, EGLN1, MTOR, TIMP1, GAPDH, VHL, ENO2, IGF1R, EDN1, ALDOA, ARNT, RPS6, EP300, EGLN2, CREBBP, EIF4E2, LTBR, HMOX1, SERPINE1, PIK3R2, PLCG1, CDKN1A, CUL2, PGK1, RELA, IL6, PIK3R3, CAMK2G, ANGPT2, TLR4, MAPK3, EIF4EBP1, MAP2K1, STAT3, IL6R, PFKFB2, PRKCA, HK1, RPS6KB1, HIF1A, PDHB, VEGFA, AKT3, BCL2, SLC2A1, TEK, LDHA, PDK1, NFKB1, PIK3R1, CYBB, FLT1, CAMK2D, PIK3CB, MKNK1, HK2, MAP2K2, PRKCB, INSR, CDKN1B, MKNK2, MAPK1, PDHA1, AKT2, IGF1, ELOC, PFKL, ENO1, IFNG, PIK3CA, RPS6KB2

Column: SCT3-10-251-s002.docx-0-Apoptosis
Genes (62): PRKAR2A, PIK3R1, CAPN2, PIK3R3, PRKAR1B, CASP8, BCL2, TNFRSF10B, CFLAR, RIPK1, ATM, BID, IRAK4, PRKAR1A, TNFRSF10A, PRKACB, TNFRSF1A, CASP9, DFFA, PRKAR2B, AKT3, CASP6, CYCS, IL1RAP, TNF, TNFSF10, IKBKB, BIRC2, CHUK, TP53, CAPN1, IL1B, IL1R1, PPP3CC, FADD, ENDOG, BAX, FAS, BAD, AIFM1, PRKX, NFKB1, PPP3CA, MYD88, NFKBIA, PIK3CA, PRKACA, PIK3R2, AKT1, IRAK2, IL1A, AKT2, CASP3, PIK3CB, MAP3K14, PPP3R1, BIRC3, RELA, IRAK1, CASP7, XIAP, APAF1

Column: SCT3-10-251-s002.docx-0-PI3K-Akt_signaling_pathway
Genes (105): EIF4EBP1, ATF2, COL6A1, COL27A1, CRTC2, CDK6, BAD, IL6R, COL4A5, GRB2, VEGFD, CCNE1, CDK4, ITGB4, GNG11, EPOR, CCND3, COL6A3, IGF1R, ITGB8, BCL2, FGF11, GNB4, IRS1, ITGB5, IL6, G6PC3, CDC37, FGF9, HSP90AA1, CCND1, FGFR1, DDIT4, IL2RB, BRCA1, CDKN1B, IFNB1, INSR, CREB1, FGFR2, IL7, CDKN1A, FLT4, CCND2, COL5A2, EIF4B, BCL2L11, CREB3L2, HSP90AB1, COL4A1, CDK2, ITGB1, CASP9, FGFR4, FOXO3, COL11A1, IGF1, ITGA5, EPHA2, FGF2, CREB3, ATF4, COL4A2, COL5A3, COL5A1, F2R, AKT1, ANGPT2, EFNA5, FN1, GNG2, ITGA8, FGF18, IKBKB, COL3A1, GSK3B, GHR, EGFR, ITGA11, CHUK, AKT2, GNB5, ITGAV, GYS1, AKT3, GNG4, CCNE2, CSF1, COL6A2, GNB1, GNG5, FGFR3, IFNAR2, ITGA6, GNG12, ATF6B, IFNAR1, HSP90B1, EFNA1, COL1A2, CREB5, EIF4E2, FGF7, FLT1, COL1A1

Column: SCT3-10-251-s002.docx-0-PI3K-Akt_signaling_pathway_1
Genes (104): VEGFC, PGF, PDGFRA, TLR4, LAMC2, MAPK3, RPS6KB1, PPP2R1B, PCK2, TNC, JAK1, LPAR6, YWHAE, PKN1, PDGFB, MAP2K1, YWHAB, KDR, PPP2R2B, NOS3, THEM4, SGK1, PPP2R5A, YWHAZ, TEK, PHLPP2, PPP2CB, MYB, LAMB1, MYC, VEGFA, STK11, RELN, RPS6, PRKAA2, PDGFRB, NR4A1, LAMB2, PDGFA, LAMA5, SOS1, PPP2R5D, PPP2R2A, NFKB1, LAMA4, PPP2R1A, PIK3R2, PKN2, LAMC3, PPP2R5E, PPP2R3A, TNXB, RPS6KB2, LAMB3, PDGFD, KITLG, LPAR1, PIK3CB, MCL1, JAK2, MDM2, MTOR, YWHAQ, PHLPP1, VWF, RBL2, PTEN, PDPK1, TSC2, RXRA, RHEB, PPP2R3C, KRAS, RAC1, VEGFB, NRAS, TLR2, PKN3, LAMA2, PPP2R5C, JAK3, SGK3, YWHAG, PPP2CA, PRLR, PRKAA1, PIK3R1, PIK3R3, LAMC1, RAF1, MLST8, MAPK1, MET, PRKCA, MAP2K2, TSC1, THBS1, RELA, THBS2, TP53, PIK3CA, PTK2, KIT, YWHAH

Column: SCT3-10-251-s002.docx-0-MAPK_signaling_pathway
Genes (105): AKT2, MAPK3, MAP3K4, MAP3K7, MAPK1, ARRB1, MAP2K5, NFKB1, MAP3K5, MAPKAPK2, DUSP16, DUSP5, MAPK8, MKNK2, MAP3K2, DUSP3, MAP3K3, ARRB2, ELK1, FGF2, MAPK9, NFATC1, NR4A1, DUSP10, CRK, FGF9, MAP2K1, FGF7, MAPK13, NRAS, NLK, AKT3, GNG12, MYC, GNA12, MAP3K1, MAP2K4, FLNC, DUSP2, BRAF, CACNA2D4, MAP3K6, HSPA1A, FGFR1, MAP3K14, MAPKAPK5, JUN, IL1B, KRAS, MAPK8IP3, DUSP6, EGFR, CACNG4, FLNA, NF1, DUSP7, MAPT, IL1A, BDNF, MAPKAPK3, HSPA1B, CACNA1A, CACNB1, CASP3, NFATC3, CACNB3, MAP2K2, ATF4, HSPA8, CRKL, DUSP8, MKNK1, FOS, MEF2C, CDC25B, FGF11, FLNB, FGFR2, FGFR3, DUSP1, IKBKB, MAP4K3, ATF2, MECOM, MAP2K3, CDC42, CHUK, MAP4K4, MAP3K11, DUSP4, FAS, MAP2K7, MAX, GRB2, FGFR4, MAPK8IP1, MAPK14, PAK2, IL1R1, MAPK7, FGF18, DAXX, LAMTOR3, ELK4, AKT1

Column: SCT3-10-251-s002.docx-0-MAPK_signaling_pathway_1
Genes (47): TAOK2, RASA2, TGFB3, TAB2, TRAF6, STK4, PDGFRA, PPM1A, PDGFRB, TAOK3, RELA, PPP3CC, TGFBR1, RPS6KA5, PRKX, RRAS, RPS6KA3, RAF1, TAOK1, PPM1B, TGFB2, PTPRR, PPP5C, RAC2, RAP1B, PPP3R1, STK3, RAC1, PRKCA, TGFBR2, PRKCB, STMN1, PPP3CA, PDGFA, PRKACA, RASA1, RPS6KA4, SRF, PDGFB, TNFRSF1A, TP53, SOS1, TGFB1, TNF, RPS6KA2, PRKACB, RAPGEF2

Column: SCT3-10-251-s002.docx-0-Axon_guidance
Genes (78): CXCL12, SEMA4F, ITGB1, NRP1, SEMA6D, RGS3, CFL2, NRAS, SEMA6B, GNAI3, NFATC2, CDC42, CDK5, PLXNC1, EFNB1, ROCK2, EPHA2, MAPK3, MET, NTNG1, PPP3CA, NTNG2, SEMA7A, SEMA4B, SEMA3F, NTN4, ROBO1, SLIT1, SEMA6A, CFL1, UNC5C, EPHA7, PTK2, ARHGEF12, ABL1, SEMA4G, PAK4, UNC5B, PLXNB1, ABLIM1, PLXNA1, EPHA4, PPP3CC, SEMA3G, MAPK1, RASA1, FES, SLIT2, RAC2, SEMA4C, EPHB2, SRGAP1, SEMA4A, NTN1, KRAS, PAK2, GNAI2, LIMK1, RAC1, DPYSL2, PAK6, NCK1, LIMK2, EFNA5, SEMA4D, EPHA3, PPP3R1, PAK5, RHOA, DPYSL5, GSK3B, EFNA1, EFNB2, PLXNA2, NFATC3, EPHB6, FYN, EPHB4

Column: SCT3-10-251-s003.docx-0-HIF-1_SIGNALING_PATHWAY_TARGET_GENES_N_75
Caption: experimentally supported target genes (unique n = 582) involved in the pathways mentioned above (**File S3**)  File S3. Lists of experimentally supported (Tarbase database) miRNAs' target genes in apoptosis, HIF‐1, neurotrophin, PI3K‐AKT signalling pathways  Click here for additional data file
Genes (18): HK1, EIF4E2, ENO2, ENO1, GAPDH, FLT1, HMOX1, IL6, INSR, IL6R, LDHA, HK2, EIF4EBP1, IGF1R, IFNG, HIF1A, IGF1, EP300

Column: SCT3-10-251-s003.docx-0-HIF-1_SIGNALING_PATHWAY_TARGET_GENES_N_75_1
Genes (18): MKNK1, PFKFB3, LTBR, PIK3CA, MAPK1, PFKL, MKNK2, MAP2K1, PDHA1, PDHB, MAP2K2, PGK1, MAPK3, PDK1, PFKFB2, NFKB1, MTOR, NOS3

Column: SCT3-10-251-s003.docx-0-HIF-1_SIGNALING_PATHWAY_TARGET_GENES_N_75_2
Genes (18): PRKCA, STAT3, TFRC, RPS6KB1, RELA, PIK3R3, RPS6, PRKCB, ELOC, PLCG1, RPS6KB2, TIMP1, PIK3CB, TEK, PIK3R1, SLC2A1, PIK3R2, SERPINE1

Column: SCT3-10-251-s003.docx-0-AKT1
Genes (17): BCL2, CUL2, EGFR, EDN1, ANGPT2, ALDOA, EGLN2, CYBB, CAMK2D, ARNT, CDKN1A, CAMK2G, AKT3, CDKN1B, EGLN1, CREBBP, AKT2

Column: SCT3-10-251-s003.docx-1-APOPTOSIS_TARGET_GENES_N_62
Genes (19): ATM, BAX, CAPN2, CASP8, CASP9, AKT1, AKT2, AIFM1, BID, CAPN1, BAD, BIRC3, AKT3, BIRC2, CASP7, CASP6, CASP3, BCL2, APAF1

Column: SCT3-10-251-s003.docx-1-APOPTOSIS_TARGET_GENES_N_62_1
Genes (18): NFKB1, CHUK, FADD, IL1B, ENDOG, IKBKB, FAS, CFLAR, IL1R1, MAP3K14, IRAK4, IL1RAP, CYCS, MYD88, DFFA, IRAK2, IL1A, IRAK1

Column: SCT3-10-251-s003.docx-1-APOPTOSIS_TARGET_GENES_N_62_2
Genes (18): PPP3CC, PRKACB, PIK3R2, PIK3R1, PIK3CB, PRKAR1B, PIK3CA, PIK3R3, NFKBIA, PRKX, PPP3CA, RIPK1, RELA, PRKACA, PRKAR2A, PRKAR2B, PPP3R1, PRKAR1A

Column: SCT3-10-251-s003.docx-1-APOPTOSIS_TARGET_GENES_N_62_3
Genes (7): TNF, TNFSF10, TP53, TNFRSF1A, TNFRSF10A, TNFRSF10B, XIAP

Column: SCT3-10-251-s003.docx-2-NEUROTROPHIN_SIGNALING_PATHWAY_TARGET_GENES_N_85
Genes (18): FOXO3, FRS2, GRB2, IRAK4, CDC42, IKBKB, GSK3B, IRAK2, IRAK1, IRS1, CRK, KIDINS220, MAP2K1, CRKL, MAGED1, KRAS, GAB1, JUN

Column: SCT3-10-251-s003.docx-2-NEUROTROPHIN_SIGNALING_PATHWAY_TARGET_GENES_N_85_1
Genes (18): MAP2K7, MAP2K5, MAPK7, NFKBIA, MAP3K3, MAPK3, NRAS, MAPKAPK2, MAPK8, MAPK13, MAP3K1, MAPK1, MAP3K5, NFKB1, BEX3, MAPK9, MAP2K2, MAPK14

Column: SCT3-10-251-s003.docx-2-NEUROTROPHIN_SIGNALING_PATHWAY_TARGET_GENES_N_85_2
Genes (18): PIK3R2, RAP1B, RAC1, PRKCD, RELA, PIK3R3, PSEN1, RAPGEF1, PIK3CA, PLCG1, PDPK1, RAF1, PIK3R1, NTRK3, RHOA, PIK3CB, PTPN11, PRDM4

Column: SCT3-10-251-s003.docx-2-NEUROTROPHIN_SIGNALING_PATHWAY_TARGET_GENES_N_85_3; SCT3-10-251-s003.docx-2-NEUROTROPHIN_SIGNALING_PATHWAY_TARGET_GENES_N_85_4
Genes (13): TP53, TRAF6, YWHAE, RPS6KA3, RPS6KA5, SORT1, SH2B3, SHC1, RPS6KA2, SH2B1, TP73, RIPK2, SOS1

Column: SCT3-10-251-s003.docx-2-ABL1
Genes (17): AKT3, CALM3, BAD, CAMK2G, ARHGDIA, CAMK4, BRAF, CAMK2D, ARHGDIB, AKT1, CALM1, BAX, BDNF, CALM2, ATF4, AKT2, BCL2

Column: SCT3-10-251-s003.docx-3-PI3K-AKT_SIGNALING_PATHWAY_TARGET_GENES_N_209
Genes (21): IRS1, CDK6, AKT1, PPP2R2A, SGK3, BRCA1, MAPK1, GNB1, COL1A1, VEGFB, KITLG, NOS3, RAF1, ITGAV, FGFR2, PIK3R1, EFNA1, COL6A1, EIF4EBP1, GNG2, IFNAR2

Column: SCT3-10-251-s003.docx-3-PI3K-AKT_SIGNALING_PATHWAY_TARGET_GENES_N_209_1
Genes (21): COL5A3, SGK1, IFNAR1, MAP2K2, LAMC2, PPP2R1B, PIK3CB, VEGFA, FGFR1, DDIT4, CDK4, ITGA8, RAC1, COL11A1, KIT, GNG12, GHR, NFKB1, EIF4E2, BCL2L11, INSR

Column: SCT3-10-251-s003.docx-3-PI3K-AKT_SIGNALING_PATHWAY_TARGET_GENES_N_209_2
Genes (22): MAP2K1, PTK2, PIK3CA, KDR, RXRA, GNG11, CDK2, LAMC1, MYC, CSF1, PDGFRB, BCL2, PPP2R1A, IL7, TSC2, FGF9, COL5A2, G6PC3, EIF4B, ITGA6, YWHAZ, HSP90B1

Column: SCT3-10-251-s003.docx-3-PI3K-AKT_SIGNALING_PATHWAY_TARGET_GENES_N_209_3
Genes (22): FGF7, IL6R, PDGFRA, JAK3, LPAR6, MYB, CRTC2, COL5A1, PTEN, YWHAQ, LAMB3, FOXO3, CDC37, GNB5, RPS6KB2, ITGA5, TSC1, PPP2R5E, HSP90AB1, PPP2CB, BAD, PHLPP2

Column: SCT3-10-251-s003.docx-3-PI3K-AKT_SIGNALING_PATHWAY_TARGET_GENES_N_209_4
Genes (22): HSP90AA1, MTOR, PHLPP1, PPP2R5D, COL4A5, ITGA11, LAMB2, CCNE2, IL6, TP53, ATF6B, PDGFD, PPP2CA, THEM4, FGF2, YWHAH, PRLR, RPS6KB1, LPAR1, CREB5, FN1, JAK2

Column: SCT3-10-251-s003.docx-3-PI3K-AKT_SIGNALING_PATHWAY_TARGET_GENES_N_209_5
Genes (21): GYS1, RPS6, FGF18, CCNE1, YWHAG, LAMC3, TNXB, PDGFB, PKN3, JAK1, COL4A2, LAMB1, THBS2, PRKCA, PGF, MLST8, PPP2R5C, FLT4, IL2RB, ATF4, CREB3L2

Column: SCT3-10-251-s003.docx-3-PI3K-AKT_SIGNALING_PATHWAY_TARGET_GENES_N_209_6
Genes (20): CCND3, PRKAA2, MET, PDGFA, FLT1, IKBKB, ITGB8, THBS1, PKN2, FGF11, LAMA5, YWHAE, RHEB, CREB3, PPP2R5A, PDPK1, COL4A1, ATF2, GSK3B, TNC

Column: SCT3-10-251-s003.docx-3-PI3K-AKT_SIGNALING_PATHWAY_TARGET_GENES_N_209_7
Genes (20): LAMA4, YWHAB, CREB1, RELN, IGF1R, VEGFD, ANGPT2, PKN1, CCND2, TLR4, ITGB5, PCK2, MDM2, CHUK, PRKAA1, F2R, GRB2, PPP2R3C, COL3A1, TEK

Column: SCT3-10-251-s003.docx-3-PI3K-AKT_SIGNALING_PATHWAY_TARGET_GENES_N_209_8
Genes (20): IGF1, PPP2R3A, STK11, COL6A3, MCL1, NRAS, RELA, EGFR, COL27A1, GNG5, EPOR, CDKN1B, CCND1, AKT3, VWF, PIK3R3, FGFR4, ITGB4, LAMA2, TLR2

Column: SCT3-10-251-s003.docx-3-PI3K-AKT_SIGNALING_PATHWAY_TARGET_GENES_N_209_9
Genes (20): GNG4, ITGB1, EFNA5, MAPK3, COL6A2, IFNB1, GNB4, AKT2, CASP9, RBL2, KRAS, VEGFC, EPHA2, CDKN1A, SOS1, FGFR3, PIK3R2, NR4A1, COL1A2, PPP2R2B
